Gene lists read by software from the paper's tables and supplementary files (Rummagene). Names were converted to human gene symbols, whatever the organism studied; row order is not kept.

Genes (11): AKR1B10, FTL, HBA2, HBB, KRT13, PERP, S100A9, SPP1, SPRR2A, SPRR3, TNFRSF4
Column: 12885_2025_14002_MOESM1_ESM.xlsx-消融前后_T_cells_top_gene_差异diffln-gene; 12885_2025_14002_MOESM1_ESM.xlsx-消融前后_T_cells_top_gene_差异diffln-Query; 12885_2025_14002_MOESM1_ESM.xlsx-消融前后_T_cells_top_gene_差异diffln-gene_ID

Genes (28): BTLA, CCL5, CCR5, CCR7, CD200, CD3G, CD8A, ENPP1, FOXP3, GZMB, H2AZ1, HMGB2, ICOS, IKZF2, IL2RA, ITCH, LAG3, LEF1, NEDD4, NR3C1, P2RX7, PTPRC, S100B, SELL, SLAMF1, SLAMF6, STMN1, TCF7
Column: 12885_2025_14002_MOESM3_ESM.xlsx-page_1-Unnamed_0

Genes (14): AKR1B10, ATF5, GSTP1, GZMB, HBB, KRT13, MZB1, PERP, PTP4A3, RASSF6, SELENOM, SPAG4, SPRR2A, SPRR3
Column: 12885_2025_14002_MOESM4_ESM.xlsx-消融前后_B_cell_top_gene_差异difflnf-gene; 12885_2025_14002_MOESM4_ESM.xlsx-消融前后_B_cell_top_gene_差异difflnf-Query; 12885_2025_14002_MOESM4_ESM.xlsx-消融前后_B_cell_top_gene_差异difflnf-gene_ID

Genes (19): BIRC3, CD1D, CD24, CD27, CD38, CD40, CD52, CD80, CXCR4, HHEX, HLA-DQB1, IL4R, IL7R, LMO2, MZB1, NPIPB15, PAX5, SELL, SSR4
Column: 12885_2025_14002_MOESM6_ESM.xlsx-B细胞实际分亚群用cellmarkergene-Unnamed_0

Paper: PMC11966799
